Paper: PMC12903055
Gene lists read by software from the paper's tables and supplementary files (Rummagene). Names were converted to human gene symbols, whatever the organism studied; row order is not kept.

Column: ac5c05889_si_001.pdf-3-C4
Genes (5): C12orf57, C5, C6, C7, C9
